Paper: PMC12809196
Source: Rummagene, which extracts columns of genes from supplementary tables. Genes are given as human symbols even where the study used another organism, and not in the table's order.

Column: JCB-127-e70080-s002.pdf-0-Sample
Genes (6): BAG6, C2, C4A, C3, PRB3, C6orf47

Column: JCB-127-e70080-s003.pdf-0-Gene
Genes (39): ACAD9, ACAT2, ACAA1, ABCE1, ABCF3, ACOX1, ACP2, ACADSB, ACAT1, ACO1, AAMDC, ABRAXAS2, ACIN1, ACADS, ACOT9, ACTA1, ACO2, ACAA2, ACOT13, ACSL4, ACBD3, ACE, ABCC1, ABHD14B, ACADM, ABCF1, ACOT7, ABCF2, ACLY, A2M, ABI1, ACP1, ABHD10, AAK1, ACAP2, ACADVL, AARS1, ACSL3, ACSL1

Column: JCB-127-e70080-s003.pdf-1-ACTA1_ACTBL2_POTEF
Genes (39): ADIRF, ADD3, ADISSP, ADA, ADSL, ACTBL2, ADAM10, ADPGK, AGA, ADK, AGTRAP, ADRM1, ADAR, AHCYL1, ACTG2, ADGRE5, ACTR10, ADSS2, AHNAK, ACTN1, ADPRS, AHNAK2, ADAM17, ADH5, ACTN4, ACY1, ACTR2, AHSA1, ACTL6A, ACTR1A, AFG3L2, ACTR3, ADD1, AGL, AGO2, AHCY, AGFG1, AGK, AGPS

Column: JCB-127-e70080-s003.pdf-2-AIDA
Genes (41): ANKFY1, AKAP12, ALDOC, ALDOA, AKR1C3, AKR1A1, ALCAM, ALDH9A1, AKR1C2, AK3, AIMP1, ANKRD13A, ALDH3A2, ALDH2, ALDH1L2, AKR7A2, ALAD, ALDH16A1, ANP32A, ALB, AKT1S1, ALDH1A3, ALYREF, PALM2AKAP2, ALDH4A1, AK4, ANK2, ANPEP, AK2, ALDH7A1, ALDH18A1, ANO6, AIFM1, ALDH1B1, AMDHD2, AKR1B1, AK1, ANP32B, AIP, AIFM2, AIMP2

Column: JCB-127-e70080-s003.pdf-3-ANTXR1
Genes (42): APEH, ARF5, AP2B1, ARHGAP18, AP2S1, APRT, ARF4, APPL1, APOL2, ANXA2, ARHGAP1, ARFGAP3, AP3D1, API5, AP2M1, APPL2, ANXA4, ARHGAP17, ANXA7, AP1G1, ARAP1, AP1M1, ARHGDIA, APMAP, AP3S1, AP3B1, APIP, APBB1IP, APEX1, AP2A2, AP1B1, APOOL, ANXA5, ARF6, ARFIP1, ANXA1, APOBEC3C, ANXA6, AP3M1, ARCN1, ANXA11, AP2A1

Column: JCB-127-e70080-s003.pdf-4-ARHGEF1
Genes (43): ARL1, ATG3, ATOX1, ARL8B, ARL6IP5, ATL3, ATP1B3, ARMC8, ATP5F1C, ATG7, ARHGEF7, ATAD1, ARPC2, ARMC1, ATAD3A, ARMCX3, ATP2B1, ARSB, ARPC1A, ARPC4, ARIH1, ARHGEF2, ASPH, ASNS, ARL6IP6, ARL8A, ASL, ATP2A2, ASAH1, ARPC3, ARL3, ATP2B4, ATP5F1A, ARPC5L, ATP5F1B, ATIC, ATP13A1, ATP1A1, ARPC1B, ARPC5, ARSA, ASS1, ARHGEF12

Column: JCB-127-e70080-s003.pdf-5-ATP5F1D
Genes (47): ATP6V0D1, BET1, BASP1, BABAM1, ATP5MG, BLTP3A, BRIX1, BAG2, BANF1, ATP6V1E1, BROX, ATP5PB, ATXN2L, BLOC1S3, BLOC1S2, ATP5PO, BCAP31, BLVRA, BIN1, BCKDHA, BDH2, ATP6V1B2, BICC1, BOLA2, ATP6V0A1, B2M, ATP6V1C1, BCLAF1, BAX, BMP2K, BAG3, ATP6V1H, BLVRB, ATP6AP1, ATP5PF, BPNT2, ATP5MK, ATP5MF, ATP5PD, ATP5ME, BAG6, BCL2L13, ATP6V0C, ATP6AP2, ATP6V1A, ATP6V1G1, BPNT1

Column: JCB-127-e70080-s003.pdf-6-BSG
Genes (42): CAPNS1, CARHSP1, CAB39, BTF3L4, CACYBP, CASP3, C1orf198, CAT, CALU, CAV1, BKGD, CANX, CAPN1, CACNA2D1, CAMK1, CAPRIN1, CAND1, CAPZA1, CAD, CAP2, CALR, CARS2, CAPG, CARM1, CAPZB, CARS1, CALD1, CAPN2, C11orf68, BST1, CAPZA2, BTF3, CAMK2D, C1QBP, CAV2, CAVIN3, CAVIN1, BUB3, CAP1, CAST, BZW1, CAVIN2

Column: JCB-127-e70080-s003.pdf-7-CBR1
Genes (42): CD59, CD9, CD99, CDV3, CCDC22, CDC42BPB, CFL1, CELF2, CFL2, CD47, CD276, CCT5, CCT2, CERT1, CERCAM, CCT4, CCT8, CDC42, CCAR1, CDIPT, CBX3, CC2D1A, CCT6A, CCT3, CCDC6, CDKN2A, CEP170, CBR3, CD81, CCDC93, CCAR2, CDC37, CCDC61, CCDC50, CCDC124, CD44, CEP192, CDC5L, CCT7, CD63, CDK4, CCDC47

Column: JCB-127-e70080-s003.pdf-8-CHCHD2_CHCHD2P9
Genes (45): CNN2, CNN3, CISD2, CLTB, CLTC, CHTOP, CHMP4B, CIRBP, CNDP2, CLINT1, CHMP1A, COASY, CLIP1, CHMP6, CHORDC1, CHMP3, CMPK1, CKAP5, CHCHD3, CISD1, CIAPIN1, CNTNAP1, CNPY2, CKB, COA6, CNPY3, COL14A1, COL12A1, CHMP4A, CLNS1A, CHP1, CNRIP1, CHD4, CLTA, CHMP5, CNP, CLPP, CLIC1, CKAP4, CHID1, COL1A1, CNOT1, CNBP, CLIC4, CLTCL1

Column: JCB-127-e70080-s003.pdf-9-COL1A2
Genes (46): CORO1C, COX5A, COMMD4, COPS5, CORO1B, COL6A2, COPA, COPS7A, CPOX, CPNE1, COMMD6, COPS6, COX6B1, CRKL, COL6A1, COLGALT1, COPB2, CROCC, COPE, COPZ1, CPSF7, COPG1, CPQ, COPS8, CRTAP, CPD, CRIP2, COTL1, COPS2, COX7A2, CPT1A, COPS4, COX4I1, COMMD7, COPG2, CRAT, COX5B, CPNE3, CRK, COPS3, CRABP2, COMT, COPB1, COMMD3, CPSF6, CPPED1

Column: JCB-127-e70080-s003.pdf-10-CRYZ
Genes (42): CTBP1, CTSZ, CYP51A1, CTSK, CZIB, CSTF2, CUL4B, CYP20A1, CTNND1, CYB5B, DAB2, CYB5R3, CSK, CSE1L, CUL2, CTTN, CTNNA1, CS, CSNK2A2, CTSB, CSDE1, CYRIB, CUL3, CUL5, CTSA, CSNK2A1, CSRP1, CUTA, CTHRC1, CSNK1A1, CYFIP1, CYBRD1, CYCS, CYC1, CTSL, CTSD, DAD1, CYB5A, CTNNB1, CSTB, CSNK2B, CYB5R1

Column: JCB-127-e70080-s003.pdf-11-DAG1
Genes (43): DDOST, DBNL, DDX5, DDX3X, DARS1, DERL1, DHCR7, DDX19A, DHRS7B, DDT, DDB1, DCAF8, DEGS1, DDX46, DDX21, DDX42, DENR, DDAH1, DCTN2, DHRS7, DBN1, DHRS4, DENND10, DAZAP1, DERA, DDR2, DDX39B, DDX1, DECR1, DCTN1, DGKA, DHX15, DDX23, DCTN5, DEK, DCLK1, DCTD, DDX17, DDX6, DDRGK1, DCTN4, DBI, DDAH2

Column: JCB-127-e70080-s003.pdf-12-DHX29
Genes (44): DSTN, DST, DLAT, DR1, DIS3, DNPEP, DPYSL2, DLST, DNAJB1, DRG1, DNM1L, DNAJA3, DTD1, DUT, DNAJC3, DLD, DNAJC13, DUSP19, DOCK7, DNASE2, DNAJC7, DPM1, DUSP3, DNAJA2, DNM2, DPYD, DTYMK, DTX3L, DIABLO, DPP9, DNAJC10, DPYSL3, DNM1, DHX9, DPP7, DNAJA1, DHX30, DNAJB11, DPP4, DIAPH1, DPP3, DRG2, DNAJC11, DKC1

Column: JCB-127-e70080-s003.pdf-13-DVL2
Genes (39): DYNLRB1, EIF2AK2, EEF1B2, EBP, EEF1G, EIF2B5, EIF2B1, ECH1, EFTUD2, ECHS1, ECI2, DYNLT3, ECHDC1, EI24, DYNC1H1, ECPAS, EFHD2, ECE1, DYNLT1, DYNC1LI1, EHD1, EHD2, EIF2A, EGFR, EHBP1, DYNC1LI2, EIF2B4, DYNLL1, EEF1E1, EEF1D, EIF1AX, EDF1, EHD4, EEF2, EEA1, EEF1A2, ECI1, DYNC1I2, EIF2B3

Column: JCB-127-e70080-s003.pdf-14-EIF2S1
Genes (43): EIF3H, EIF5A, EMC1, EIF4G1, EIF5B, EML3, EMC7, EIF3J, EIF3A, EIF3B, EMC3, EML1, ELAVL1, EIF3G, EIF4E, EIPR1, EIF4EBP1, EIF3L, EIF3M, ELMO2, EIF5, EIF4A3, EIF3K, ELOC, EIF4G2, EIF4H, EIF3I, EIF3E, ENAH, EIF3D, EIF2S2, ELOB, EML2, EIF3F, EIF4A1, EIF2S3, EMC4, EIF4B, ELMOD2, EIF4A2, EML4, EMD, EIF6

Column: JCB-127-e70080-s003.pdf-15-ENDOD1
Genes (43): EPRS1, EXOC7, ENSA, ETHE1, EPS15L1, EPB41L1, EXOC2, ETFB, EXOSC6, EXOSC2, EXOC3, EXOC8, ESD, EXOC1, ERBIN, ENDOG, EWSR1, ERO1A, EPS8, ENO2, EPHX1, ERP44, ERI3, ERH, ESYT1, ENOPH1, EPS15, ERLIN1, ENO1, ERGIC1, ETF1, EPB41L2, EXOC6B, ETFDH, EXOC4, EPN1, ETFA, EPB41L3, ENG, ERP29, ESYT2, ERAP1, ERLIN2

Column: JCB-127-e70080-s003.pdf-16-EXOSC9
Genes (44): FAM8A1, FAHD1, FABP5, FAF2, EZR, FAH, TSLIG3B, FHL2, FAM114A1, FHL1, FKBP10, FAM120A, FECH, FKBP7, FAM50A, FDXR, FBLL1, FBLN1, FLII, FH, FERMT2, FKBP1A, TSLIG3A, FHIP2A, FARSA, FABP3, FASN, FAU, FKBP15, FKBP9, FKBP2, FARSB, FAM3C, FIS1, FKBP3, FAHD2A, FKBP8, FKBP4, FHL3, FDPS, FLNA, FARP1, FGF2, FBL

Column: JCB-127-e70080-s003.pdf-17-FLNA_FLNB_FLNC
Genes (42): FTH1, GAN, GALK1, FLOT2, FUBP1, FTO, FRMD6, FXR1, FRMD8, GBA1, GAA, G3BP2, FSCN1, FNDC3A, GALNS, GATD1, GAPDH, GALNT2, FUBP3, FLOT1, GBP1, FN1, FTL, FYCO1, GANAB, FLNB, GBE1, G6PD, FTSJ3, FLNC, GART, GAMT, FNTA, G3BP1, GCN1, GCHFR, GARS1, FUS, GBF1, GDAP2, GCLM, FSTL1

Column: JCB-127-e70080-s003.pdf-18-GDI1
Genes (42): GLG1, GNB2, GNB1, GNL1, GGH, GLIPR2, GNPDA1, GLO1, GLOD4, GJA1, GMFB, GFUS, GFPT1, GNA13, GNG2, GNPDA2, GNAQ, GIT2, GNA11, GLUD1, GMPPB, GET3, GNPNAT1, GFM1, GHITM, GLRX3, GNAI3, GLT8D1, GNG12, GGCT, GMPPA, GLRX, GMPR2, GLS, GNAS, GNB4, GEMIN5, GDI2, GMPS, GEMIN4, GNAI2, GLB1

Column: JCB-127-e70080-s003.pdf-19-GNS
Genes (37): GPI, GOLIM4, GUSB, GYS1, GOT1, GUK1, GPD2, GRB2, GRSF1, GYG1, GSTK1, GPX1, GRHPR, GOLGA3, GORASP2, GPX4, GTPBP1, GSK3B, GSTP1, GSS, GOPC, GSPT1, GSDME, H1-0, GPX8, GSTO1, GSR, GSN, H1-5, GOT2, GOLGA2, GSTM3, GOLM2, H1-10, GSTM2, GSK3A, GPS1

Column: JCB-127-e70080-s003.pdf-20-H2BC12_H2BC12L_H2BC1_3_H2BC14_H2BC15_H2BC_18_H2BC4_H2BC5_H2BC9
Genes (36): HGSNAT, HADHB, HADHA, HDGFL3, HM13, HARS1, HGH1, HMGB1, HEXA, HEATR5B, HDGF, HK1, HDLBP, HCFC1, HBS1L, HEBP2, HEBP1, H6PD, HBA1, HLF, HINT2, HDGFL2, HEXB, HMGA1, HLA-A, HLA-C, HIBADH, HERC4, H4C1, HACD3, HIBCH, HADH, HIRA, HGS, HLA-G, HINT1

Column: JCB-127-e70080-s003.pdf-21-HMGB2
Genes (36): HNRNPD, HNRNPK, HRAS, HP1BP3, HNRNPA3, HOOK3, HNRNPA2B1, HNRNPF, HNRNPDL, HSDL2, HNRNPH2, HMGB3, HNRNPH1, HPRT1, HMOX1, HNRNPUL1, HS1BP3, HNRNPR, HSPA12A, HNRNPU, HSP90AB1, HNRNPUL2, HSD17B10, HSD17B12, HSP90AA1, HNRNPL, HNRNPM, HNRNPA1, HSD17B4, HMGCL, HNRNPAB, HSD17B11, HNRNPA0, HSP90B1, HNRNPC, HNRNPH3

Column: JCB-127-e70080-s003.pdf-22-HSPA1A_HSPA1B_HSPA6
Genes (38): IDE, IAH1, IFIT5, IFT25, IDH2, HSPA1L, IKBIP, HSPA8, IARS2, HSPE1, HYCC1, ICAM1, ILK, HSPBP1, HYOU1, HTRA2, ILF3, IFI16, IGF2R, IARS1, IFITM3, HSPB1, IDH3A, HSPH1, IFI35, HSPA5, IGF2BP1, HSPA9, HUWE1, HSPA4L, HSPA4, IGF2BP3, HSPD1, IFIT3, IER3IP1, ILF2, IGF2BP2, IDH1

Column: JCB-127-e70080-s003.pdf-23-ILVBL
Genes (44): KLC1, ITGAV, ITGA1, INF2, ITIH3, KATNAL2, KIF3B, KANK2, KIF5B, KCTD12, ITGA4, KPNA2, KPNB1, KHSRP, IMMT, IPO7, KPNA3, IVD, IMPDH2, ITGA2, ITGA5, IQGAP1, IPO4, IMPA1, IRAK4, KHDRBS1, KPNA1, IPO5, ITGB5, ITPR3, ITPA, KPNA6, JAGN1, JPT2, ITSN1, KARS1, KDSR, ITGB1, ISG15, IPO9, JAK1, KRT1, IST1, JPT1

Column: JCB-127-e70080-s003.pdf-24-KRT1_KRT2_KRT77
Genes (41): LAMP1, LAP3, LMO7, LMF2, LDHB, LAMC1, LAMP2, LAMTOR3, LMNA, LAMTOR2, LGALS3, KRTCAP2, KTN1, LANCL1, LNPK, KRT10, LGALS1, KYAT3, LEMD2, LMCD1, LARP1, LAMTOR1, LNPEP, LARP4B, LMNB2, KRT2, LAMB2, LETM1, LACTB2, LDHA, LHPP, LASP1, LAMTOR5, KRT9, LMAN1, LIMA1, LMAN2, LIMS1, LMNB1, LARS1, LIN7C

Column: JCB-127-e70080-s003.pdf-25-LONP1
Genes (42): LUZP1, LYPLAL1, LRRC59, MACROH2A2, MAN2A1, MACROH2A1, LSM2, LRRFIP1, MACF1, MAP2K1, LSM6, MAP4K4, LTA4H, LRPPRC, LRPAP1, LUC7L3, MAP1B, MAP4, LRRC47, MAP1A, MAP1S, LRRC40, LTF, LPP, LYPLA2, LSM12, LRRFIP2, MAP2K2, MANF, LSS, MAP2K3, LSM4, LZIC, MAN2B1, LSM3, LSM8, MAP7D1, LRRC57, LPXN, LRP1, LUC7L2, MAGED2

Column: JCB-127-e70080-s003.pdf-26-MAPK1
Genes (44): MPI, MAPK14, MPC2, MARS1, MARCKS, MIF, MATR3, MAVS, MCU, MLEC, MMUT, MCTS1, MMP14, MDH2, MEMO1, MIA2, MAPRE1, MGAT1, MESD, MCCC2, MOXD1, MICAL1, METAP2, MPZL1, MPDU1, MIA3, MOB4, MOGS, MAT2B, MAT2A, MGST3, MBOAT7, MRC2, MAPK3, ME1, MECP2, MDH1, MPRIP, ME2, MEAK7, MRE11, MGST1, MCFD2, MME

Column: JCB-127-e70080-s003.pdf-27-MRI1
Genes (38): MRPS27, MT-ND5, MT-ND4, MYDGF, MYOF, MTCH2, MYH10, MYL6, MYH9, MT-ATP6, MVP, MRPS23, MTDH, MYO1B, MYO1E, MYBBP1A, MRPL37, MTHFD1L, MSN, MTOR, MT-ATP8, MYL9, MRPL20, MTMR6, MYO6, MYO1C, MTPN, MYG1, MTA2, MYADM, MTHFD1, MTCH1, MYO1D, NAA10, MYO18A, MT-CO2, MTX2, MTAP

Column: JCB-127-e70080-s003.pdf-28-NAA15
Genes (45): NDUFB4, NANS, NDUFS1, NDUFA5, NDUFB10, NARS1, NDUFA10, NAMPT, NDUFB8, NAPA, NDUFB3, NCBP1, NUCLEOLIN, NDUFAB1, NDUFA2, NADK2, NAE1, NASP, NDUFS2, NCEH1, NAXE, NAGA, NAP1L1, NDUFB5, NAPG, NCLN, COXFA4, NDUFS3, NDUFB9, NAGLU, NCK1, NDUFA8, NDUFA12, NAP1L4, NAGK, NAXD, NCSTN, NCKAP1, NDUFA7, NBAS, NDUFA9, NDRG1, NDRG3, NACA, NDUFA11

Column: JCB-127-e70080-s003.pdf-29-NDUFS5
Genes (44): NFU1, NME1, NME2, NONO, NIT2, NHERF1, NECAP2, NPC1, NDUFV2, NME3, NOTCH2, NPM1, NHP2, NMT1, NNT, NPEPL1, NPC2, NNMT, NEU1, NFKB1, NDUFV1, NEXN, NENF, NPEPPS, NIPSNAP3A, NOP58, NOP2, NIPSNAP1, NEK9, NDUFS8, NPLOC4, NIPSNAP2, NPTN, NHLRC2, NIBAN2, NOP56, NIF3L1, NIT1, NFIX, NEK7, NEDD8, NIN, NDUFS7, NIBAN1

Column: JCB-127-e70080-s003.pdf-30-NQO2
Genes (46): NUP35, NUP153, NT5E, OTUB1, NUCB2, NUP155, NUP160, OSBPL9, NTPCR, NUDCD3, NUDT4, NUP54, NUDT21, NSUN2, NUDT5, NUDC, OSBPL8, OSBP, NSF, OPTN, NUMBL, NUP93, OPA1, OGT, NUP98, NUP88, OGDH, NRAS, NSFL1C, NUTF2, OSTC, OSBPL3, OSTF1, OLA1, NUMA1, OGA, NRDC, OCIAD1, NUDCD2, NUP205, NSDHL, OAT, OSGEP, NUCB1, NR3C1, NRBP1

Column: JCB-127-e70080-s003.pdf-31-OVCA2
Genes (44): PAFAH1B1, P4HB, PCNA, P4HA1, OXCT1, P4HA2, P2RX4, PCYT1A, PDCD5, P3H4, PDCD10, PABPC4, PARP1, PAIP1, PACS1, P3H1, PAPSS1, PABPC1, OXSR1, PCBP1, PARK7, PALM, PCMT1, PDCD4, PDAP1, PALLD, PAXX, PCOLCE, PARP4, PAFAH1B2, PA2G4, PAICS, PARVA, PARP9, PCK2, PAFAH1B3, PAK2, PACSIN2, PCYT2, PBDC1, PCNP, PCYOX1, PCBP2, PABPN1

Column: JCB-127-e70080-s003.pdf-32-PDCD6
Genes (44): PDCD6IP, PFDN2, PEF1, PEPD, PFDN1, PEX14, PDLIM4, PDIA5, PFDN4, PDLIM7, PFKP, PDLIM2, PGLS, PDXDC1, PGD, PDLIM5, PDLIM1, PGM1, PDPR, PFN1, PDP1, PDIA6, PFAS, PDXK, PDHX, PGM2, PGM3, PGK1, PGAM1, PFN2, PFKL, PDGFRB, PGRMC1, PFKM, PDHB, PEAK1, PEA15, PGP, PFDN5, PDIA4, PDHA1, PDIA3, PEBP1, PFDN6

Column: JCB-127-e70080-s003.pdf-33-PGRMC1_PGRMC2
Genes (43): PLP2, PLD3, PGRMC2, PICALM, PLAA, PLRG1, PLEC, PIP4K2A, PLOD3, PITPNA, PLXNB2, PKN1, PI4KA, PLPP3, PITHD1, PLOD1, PML, PITRM1, PHGDH, PIP5K1A, PITPNB, PLS1, PLS3, PMM2, PMPCB, PHB2, PLCD3, PLPBP, PLCD1, PIGS, PKM, PIN1, PLOD2, PLEKHO2, PHB1, PLBD2, PNN, PMVK, PI4K2A, PKN2, PLIN3, PIP5K1C, PIK3C3

Column: JCB-127-e70080-s003.pdf-34-PNP
Genes (40): PPP1CC, PPP2R2A, PPWD1, POLR1A, PPP2R5D, PPM1A, PPP2R5E, PPP6C, PPP1R12A, PPME1, PPIL3, PNPO, POP1, PPP3R1, PON2, PPIB, PPA2, PPCS, POLR2M, PPL, PPP3CA, PPM1G, PPM1F, PPP5C, PPP2R1A, PPP1R12C, PPP1CB, PPID, POTEF, POGLUT3, POLR2B, PPIA, PPIL1, POLR2H, PPP1R7, PPP1R2, PPP1CA, POFUT1, PPA1, POR

Column: JCB-127-e70080-s003.pdf-35-PRAF2
Genes (43): PRKG1, PRKAB1, PRDX4, PREB, PRRC1, PRDX5, PSMB1, PRKCSH, PRKRA, PSMA7, PRRC2C, PSMA3, PRMT1, PRKAR1A, PRDX1, PSMB10, PSMA6, PRPF8, PRMT5, PRKAA1, PRNP, PSMA5, PRPS1, PRCP, PRPF6, PRKAG1, PRPS2, PRKDC, PSAT1, PSIP1, PSMA4, PRPSAP2, PSMA1, PRKCA, PRPF19, PRDX3, PRKAR2A, PSMA2, PRDX6, PRPSAP1, PSAP, PRDX2, PREP

Column: JCB-127-e70080-s003.pdf-36-PSMB2
Genes (47): PSPC1, PTPA, PSMB3, PSMD10, PTGES, PSMD12, PTGES2, PSMD4, PSMB7, PSMD13, PTBP1, PTRHD1, PTDSS1, PTMA, PTGIS, PSMD8, PSMC3, PTGR1, PTK7, PSMC1, PSMD11, PTGES3, PTPN11, PSMD5, PTMS, PSMG1, PSMB6, PSME1, PSMD9, PSME2, PSMD2, PTRH2, PSMB5, PSMD3, PSMB4, PTK2, PSMD14, PSMD6, PSME3, PSMC4, PSMD1, PSMB8, PSMC2, PSMC5, PSMD7, PSMC6, PTPN23

Column: JCB-127-e70080-s003.pdf-37-PUDP
Genes (35): RAB35, RAB22A, PXK, RAB10, RAB5A, RAB21, PYM1, QKI, RAB3GAP1, RAB3A, PYCARD, RAB3B, RAB18, RAB32, QNG1, PYGL, RAB14, RAB4A, RAB11FIP5, RAB1A, RAB13, PUM1, RAB3GAP2, RAB12, PURA, QDPR, RAB34, RAB23, QARS1, PXN, PYGB, RAB1B, PUF60, RAB2A, RAB11B

Column: JCB-127-e70080-s003.pdf-38-RAB5A_RAB5B_RAB5C
Genes (40): RAB5C, RAP1A, RAD23A, RBM14, RAI14, RALY, RAB8A, RBFOX2, RARS1, RASA1, RBBP4, RAD23B, RAB5B, RAE1, RABEP1, RAP1GDS1, RAB9A, RAC1, RAB7A, RACK1, RBM3, RAPH1, RBM25, RANGAP1, RABL6, RBM39, RANBP2, RALB, RANBP6, RAP2B, RBM12, RBM20, RAB8B, RBM17, RAP1B, RAB6A, RANBP1, RAN, RALA, RAD50

Column: JCB-127-e70080-s003.pdf-39-RBM8A
Genes (45): RPL10A, REEP5, RDH10, RHEB, RECQL, RCN1, RPL10, RPL13A, RFTN1, ROCK2, RCC1, RCN2, RNASEH2C, RHOT2, REXO2, RPL13, RMDN1, ROCK1, RPA1, RECK, RNPS1, RBMS1, RPL11, RP2, RIC8A, RMDN3, RBMX, RNF13, RNMT, RHOG, RND3, RCN3, RDH11, RPE, RNPEP, RHOA, RELA, RPA3, RO60, RNH1, RDX, RCC2, RDH14, RIDA, RPL12

Column: JCB-127-e70080-s003.pdf-40-RPL14
Genes (47): RPP30, RPS15, RPL8, RPL17, RPL15, RPLP1, RPN2, RPS14, RPL22, RPN1, RPL24, RPL7A, RPL21, RPS13, RPL5, RPL31, RPL6, RPL18A, RPL32, RPL27, RPS17, RPL30, RPL27A, RPL23, RPL23A, RPL3, RPLP2, RPS10, RPL9, RPL19, RPL29, RPL4, RPL18, RPL38, RPL37A, RPS11, RPL34, RPS15A, RPS16, RPL35, RPL28, RPL7, RPL35A, RPS12, RPL26, RPLP0, RPL36

Column: JCB-127-e70080-s003.pdf-41-RPS18
Genes (43): RRBP1, RPS3A, S100A13, RPS4X, RPS6, RUVBL1, RTN4, RPS5, RPSA, RPS25, RPS27A, S100A4, RPS23, S100A16, RTCB, RPS27L, RPS3, RPS26, RRAS2, SACM1L, RRAGC, RPS8, S100A11, RUFY1, RPS24, RPS20, RSU1, RPS2, SAFB, RPS21, RUVBL2, S100A10, RPS9, RYR3, RPS19, RSL1D1, RPS28, RPS7, RRAS, RTCA, SAE1, RPS6KA3, RTRAF

Column: JCB-127-e70080-s003.pdf-42-SAMHD1
Genes (43): SEC61B, SEPTIN10, SCRIB, SEPTIN11, SARNP, SBDS, SAR1A, SCAMP1, SELENBP1, SCFD1, SEPTIN7, SEC24C, SEC61G, SCYL1, SEC16A, SDF2L1, SEC61A1, SCAMP4, SCPEP1, SEC22B, SEC31A, SDHB, SARS2, SEC11A, SCCPDH, SARS1, SEC63, SART3, SCAMP3, SEC13, SCARB2, SEPTIN6, SEC23A, SDHA, SEC62, SEC24D, SEPHS1, SDCBP, SECISBP2L, SEPTIN2, SCP2, SAMM50, SCRN1

Column: JCB-127-e70080-s003.pdf-43-SEPTIN8
Genes (44): SF3B3, SH3PXD2A, SH3BGRL, SERPINB9, SH3GLB2, SH3BGRL3, SET, SH3GL1, SLC1A5, SF1, SERPINH1, SKIC8, SHOC2, SLC25A1, SF3A2, SERPINE2, SH3PXD2B, SF3B4, SETD7, SLC25A11, SKIC3, SHMT2, SF3B2, SERBP1, SF3B1, SEPTIN9, SERPINB1, SKP1, SGTA, SGSH, SH3KBP1, SERPINB6, SFXN3, SLC12A4, SKIC2, SF3A3, SFPQ, SFXN1, SGCE, SIRPA, SF3A1, SLC16A1, SERINC1, SH3GLB1

Column: JCB-127-e70080-s003.pdf-44-SLC25A12
Genes (39): SLC25A22, SMC1A, SLC3A2, SMS, SLC25A5, SMARCC2, SLC33A1, SND1, SMU1, SLIRP, SLC30A7, SNRPD2, SMPD1, SLC30A9, SMC3, SNAPIN, SLC25A24, SMCO2, SNRNP70, SLC44A1, SNRPF, SLC25A3, SNRPD3, SLC35F6, SNRPE, SNRNP200, SNRPA, SNRNP40, SMARCE1, SMN1, SNAP23, SLC35B2, SNRPC, SMYD5, SNRPA1, SLK, SLC44A2, SNRPD1, SLC27A1

Column: JCB-127-e70080-s003.pdf-45-SNRPG_SNRPGP15
Genes (44): SNX12, SNTB2, SRP9, SPART, SPG21, SPCS3, SNU13, SNX18, SRI, SPATA16, SNX2, SPNS1, SRC, SNX27, SON, SPARC, SNX6, SNX3, SRP54, SP100, SPTLC1, SPR, SNX1, SPTAN1, SRGAP1, SNX9, SRPRA, SPCS1, SNX5, SOD2, SQSTM1, SPCS2, SRP68, SORBS3, SPAG9, SRP19, SRP72, SOD1, SPTBN1, SNX17, SORD, SQOR, SRP14, SRM

Column: JCB-127-e70080-s003.pdf-46-SRPRB
Genes (44): SRSF9, STAT6, SRRT, STAT1, STK39, STAM2, SSBP1, STRAP, STAU1, STT3A, STX4, SRSF3, SRSF10, STAT2, STOML2, STAT3, SRSF4, STMN2, SRSF7, STT3B, SRR, STIP1, SRSF6, ST13, SRSF1, STRN3, STK38, STMN1, SSR3, SSH3, SSR1, SSRP1, SRRM2, STK3, STX12, SRSF11, STOM, STIM1, STRIP1, SSR4, STAM, STAT5B, SSB, STK24

Column: JCB-127-e70080-s003.pdf-47-STX7
Genes (44): STX8, TBC1D2B, TBCB, SUGT1, TAF15, SUMF2, SUPT6H, TBC1D9B, TBCA, SUPT16H, SUCLG1, TARDBP, TAGLN, TBL1XR1, SURF4, TARS1, SUCLG2, SYNE3, SUN2, SVIL, SYNGR1, TAGLN2, TBCD, TALDO1, TBCEL, SYNJ2BP, STXBP3, SUMO2, SUMF1, TAPBP, SUB1, TBK1, TCERG1, SUN1, SWAP70, STXBP1, SUCLA2, STXBP5, SYPL1, TCEA1, TAX1BP3, TBL2, SYNCRIP, TBC1D15

Column: JCB-127-e70080-s003.pdf-48-TCIRG1
Genes (45): TMED10, TM9SF2, TFRC, TIPRL, TIMM13, TJP1, THY1, TMEM205, TMED1, TMED7, TMED9, TMEM119, TFG, TMEM33, TMED4, THOP1, TMEM43, TMED3, TMED2, TIGAR, TMEM179B, TIAL1, TKT, TLN1, TECR, TGM2, TMEM192, THBS1, THUMPD1, TIMP1, TMEM123, TLN2, TMEM11, TCP1, TMEM106B, TMEM109, TES, TIMM50, THOC1, THRAP3, TMBIM1, TM9SF3, TMEM263, TK2, TMEM126A

Column: JCB-127-e70080-s003.pdf-49-TMEM63A
Genes (42): TNS3, TMX3, TPM4, TRAPPC8, TPD52L2, TOR1AIP2, TMPO, TPP2, TOR1A, TOMM70, TMX1, TRA2B, TMTC3, TP53I11, TOLLIP, TRAP1, TNS1, TOP1, TOMM40, TRIM25, TP53BP1, TP53I3, CNOT12, TOM1, TRIM28, TOR1AIP1, TPM2, TMT1A, TPI1, TRIOBP, TRADD, TPT1, TOMM22, TRAM1, TRAPPC3, TMOD3, TOP2B, TRA2A, TNPO1, TPM3, TPR, TPM1

Column: JCB-127-e70080-s003.pdf-50-TRIP10
Genes (21): TUBB4B, TUBA4A, TSR1, TUBG1, TUBB2A, TRIP12, TUBA4B, TRIP6, TUFM, TUBB3, TUBA1C, TST, TWF2, TSG101, TUBB6, TTLL12, TRMT112, TTN, TUBB, TWF1, TSN

Column: JCB-127-e70080-s003.pdf-51-TXLNA
Genes (41): UBE2N, UBE2B, UACA, UBXN1, TXNDC12, UBAP2L, UAP1, UBE2I, UBFD1, TYMP, UBTF, TXN, UBR4, UCHL1, UBE2V1, UFD1, UBE2E1, UBE2M, UBQLN4, TXNDC17, UBE2H, U2AF1, UBXN6, U2AF2, UBA5, UBE2L3, TXNL1, UBE2Z, UBA3, UBA2, TXNRD1, UBXN4, UCHL3, UBE2V2, TXNDC5, UBA6, UBA1, UBQLN2, UAP1L1, UBE2K, UBLCP1

Column: JCB-127-e70080-s003.pdf-52-UFL1
Genes (46): VAMP5, UQCRC2, USP8, VKORC1L1, VAPB, UTRN, VBP1, VAC14, VPS13C, VAMP7, VDAC2, VASP, VPS26A, USP5, VARS1, VIM, VKORC1, UMPS, UROD, UQCRQ, VCP, VAT1, USO1, UNC45A, UQCRFS1, USP24, VAMP3, VDAC1, UGDH, VDAC3, USP15, VAPA, VCL, USP14, VPS16, UGP2, UPF1, USP7, USP47, VASN, UQCRC1, UFM1, UQCRB, USP9X, UGGT1, VMA21

Column: JCB-127-e70080-s003.pdf-53-VPS26B
Genes (44): VPS37A, XPO1, WDR1, WDFY1, XPO7, VPS35L, WNK1, WDR91, VPS29, YIF1B, VTI1B, VPS45, XRCC6, WDR18, WDR7, VPS36, VPS4A, XRN2, WIPF1, VPS35, WIPI1, WASHC4, YKT6, XPNPEP1, WDR5, WASHC2A, VPS39, YIF1A, WARS2, WARS1, YARS1, VPS33B, YBX1, VPS4B, WASHC3, WDR77, XRCC5, YBX3, WASHC5, YIPF5, WDR44, XPOT, YAP1, VTA1

Column: JCB-127-e70080-s003.pdf-54-YLPM1
Genes (15): ZNF227, ZNF207, YWHAG, YWHAZ, ZYX, ZNF687, YWHAQ, ZFR, ZC3HAV1, YWHAB, YTHDF3, ZRANB2, ZNF398, YWHAE, YWHAH
